Paper: PMC11711337
Gene lists read by software from the paper's tables and supplementary files (Rummagene). Names were converted to human gene symbols, whatever the organism studied; row order is not kept.

Column: APJCP-25-3673.nxml-Table_2-Gene
Genes (10): TPI1, VDAC2, TUBA1C, VDAC1, EIF2S1, PPIA, PSMD14, MKI67, PGK1, ENO1

Column: APJCP-25-3673.nxml-Table_3-Gene
Genes (6): MKI67, LDHA, TPI1, VDAC2, TUBA1C, PGK1

Column: APJCP-25-3673.nxml-Table_5-E2F_Transcription_Factors
Genes (8): E2F7, E2F6, E2F3, E2F1, E2F5, E2F2, E2F8, E2F4
